Gene lists read by software from the paper's tables and supplementary files (Rummagene). Names were converted to human gene symbols, whatever the organism studied; row order is not kept.

Genes (8): MET CDC25C BPNT2 EGFR KRAS EIF4H CD44 KAT2A
Column: cancers-17-01329.nxml-Table_2-Gene

Paper: PMC12025742
